Paper: PMC13509564
Source: Rummagene, which extracts columns of genes from supplementary tables. Genes are given as human symbols even where the study used another organism, and not in the table's order.

Column: v1.xml-Table_2-Unnamed_0
Genes (16): ITGA11, ITGA2, ITGA5, ITGA6, ITGAL, ITGAM, ITGAV, ITGAX, ITGB1, ITGB1BP1, ITGB1BP2, ITGB2, ITGB5, ITGB6, ITGB7, ITGBL1
